Paper: PMC11625438
Gene lists read by software from the paper's tables and supplementary files (Rummagene). Names were converted to human gene symbols, whatever the organism studied; row order is not kept.

Column: jir-17-10209.nxml-Table_2-Gene
Genes (8): ADH1B CD44 DDI2 DDT OXSR1 STIP1 TIMP2 TNC
